Paper: PMC2699827
Gene lists read by software from the paper's tables and supplementary files (Rummagene). Names were converted to human gene symbols, whatever the organism studied; row order is not kept.

Column: CG-10-110.nxml--Diabetes_Gene
Caption: **1**  Genes Associated with Diabetes: Overview of their Target Tissue1, Function2, and Related Medication3ABCC8ADAMTS9CDC123CDKAL1CDKN2ACELFTOGCKHHEXHNF4αIDEIGF2BP2JAZF1KCNJ11KCNQ1KLF11NEUROD1NOTCH2PDX1PPARGSLC30A8TCF1TCF2TCF7L2THADATSPAN8WFS1
Genes (26): ABCC8, ADAMTS9, CDC123, CDKAL1, CDKN2A, CEL, FTO, GCK, HHEX, HNF1A, HNF1B, IDE, IGF2BP2, JAZF1, KCNJ11, KCNQ1, KLF11, NEUROD1, NOTCH2, PDX1, PPARG, SLC30A8, TCF7L2, THADA, TSPAN8, WFS1
